Source: Rummagene, which extracts columns of genes from supplementary tables. Genes are given as human symbols even where the study used another organism, and not in the table's order.

Genes (294): ANXA1, AFAP1L1, H2BC26, ECHDC1, HNRNPLL, RPA3, PRKAB1, CD63, MTCH2, PDXK, ACSL4, BZW1, AVP, CXCR4, ARFGAP1, GATAD2B, FN1, SQOR, ATP6V1H, EPPK1, HMGN1, RIF1, RCC2, GNPNAT1, ACAA2, TPI1, CTNNB1, DDX24, HSD17B14, CLPTM1, CTSB, HMGCS1, EDIL3, RCN1, OTOA, RBM26, LDHB, SPECC1L, DNM1, CAVIN1, L1CAM, YARS1, CHMP4B, TOP2B, AK2, AKR1B1, UAP1, ZFAND4, ALDH1B1, FTH1, LMAN2L, ALDH7A1, APOB, LIPK, KIF2C, PAWR, LACTB2, FABP5, EGFR, LRP1, MTHFD1, TIMM13, GNB2, FKBP1A, FKBP3, RRBP1, AARS1, CAPG, DSTN, ABHD14B, MSN, DNAJB14, ECH1, LGALS1, TM9SF4, DNAH11, ZC3HAV1, RPA1, THG1L, S100P, HNRNPR, H1-0, UBXN7, SFN, MASTL, ISOC2, MYH10, FSCN1, CPNE1, IFIT1, SPRYD4, CLIC1, CD36, PALLD, TATDN1, CD109, CD55, ITPR3, EIF6, IFIT2, STAT3, PXK, SERPINB5, PARD3B, OASL, SMARCB1, SRPRA, TSPAN6, NUDC, ZYX, BPNT2, NADK2, GDA, EZR, EHD2, UROD, FER1L5, TRIM26, PGM3, PCNA, SSRP1, AHNAK2, HSPA1A, GGH, FLNA, KIF23, KTN1, GALNT7, MGST3, NOSIP, TMEM256, QPRT, CORO1B, RALA, LGALS3BP, COMT, RPA2, WDHD1, SNCG, CCDC18, OGA, IFI16, PFKFB2, CFL2, ESD, NUCB2, BKGD, FMNL1, RBBP9, DNASE1L3, CISD1, ANKRD30BL, TAF9, APEX1, ZNF326, FLNB, SPINK6, PTTG1IP, POLR2H, M6PR, FDFT1, AHCY, OGT, MYO5C, ANXA3, RDX, SCARB2, RCC1, ALMS1, RIDA, ASS1, MRC2, PDLIM7, PLP2, TXN, H1-10, DNAAF1, METAP2, PABPN1, SERPINH1, CNOT10, DAB2, HADHB, ENO1, CDK2, OR7G1, PPP1R8, LRRC55, HYPK, CPS1, SLC2A1, LARS1, TIMM9, EPS8L2, LIMS1, RRM1, TGFBR1, TYMS, FRYL, SNX5, ERAP1, GNAI2, FKBP4, DSP, IFIT3, ALCAM, EIF2AK2, TMPO, S100A16, KPNA2, HSP90AA1, MRPL9, ISG15, PPP1CA, PDE3A, EML4, SDHAF2, GALNT2, AHNAK, ATP5IF1, SBNO1, EPB41, HADHA, PPP1R18, SLFN5, ADISSP, AP3D1, LYPLA1, WARS1, TMED1, CARM1, CFL1, CAV1, TSPAN8, CLIC4, E2F3, TPD52L1, PSMA6, PTPN1, PARK7, SP100, NR3C1, YTHDF1, NIPSNAP1, ALDH3A2, EBP, PPP2R5E, GSTM3, METTL17, ACAT2, ENO3, DSG2, GLS, TBC1D2, YWHAB, TAGLN, CALU, GMPR2, MTR, SUPT16H, ALPI, TMSB4X, SCFD1, MGST1, PPP1R11, AAMDC, KASH5, LXN, TPM4, C19orf33, NUFIP1, RDH11, FNIP2, CDK1, PFN2, CYP51A1, ERGIC1, CD151, EPB41L1, HACD2, H2AX, PAPSS2, SWAP70, SEC23B, PCK2, SDHB, GMDS, SRSF4, NOP2, NIBAN2, TMED5, NSFL1C, GLRX, TIGAR
Column: 41598_2018_32356_MOESM3_ESM.xls-scr_vs_4_13_shAHCY-Unnamed_2
Caption: SILAC dataset

Paper: PMC6143609
